Gene lists read by software from the paper's tables and supplementary files (Rummagene). Names were converted to human gene symbols, whatever the organism studied; row order is not kept.

Genes (5): C2 C3 C4A C5 C6
Column: jcav16p0351s2.xlsx-TableS2-cit_molecularsubtype_ch1

Paper: PMC11660119
